Source: Rummagene, which extracts columns of genes from supplementary tables. Genes are given as human symbols even where the study used another organism, and not in the table's order.

Genes (9): TM6SF2, SAMM50, ADIPOQ, MTTP, MTHFR, GCKR, FDFT1, PNPLA3, MBOAT7
Column: children-04-00049.nxml--Gene
Caption: have an elevated expression of genes involved in stellate cells activation and fibrogenesis [81] (**Table 2**)  Genes involved in NAFLD progressionFDFT1MBOAT7PNPLA3GCKRTM6SF2NNPP1/PC-1IRS-1ADIPOQSAMM50MTHFRMTTPTNF-αIL 1-β and IL-6

Paper: PMC5483624
